Source: Rummagene, which extracts columns of genes from supplementary tables. Genes are given as human symbols even where the study used another organism, and not in the table's order.

Genes (241): ALX3, ARGFX, ASCL1, BSX, CDX2, CTCF, CUX1, CUX2, DLX5, DLX6, DRGX, EBF1, EBF3, EMX1, EMX2, EN1, EN2, ESR2, ESRRA, ESRRB, ESX1, EVX1, EVX2, FIGLA, FOXE1, FOXH1, GBX1, GBX2, GFI1, GLI2, GLI3, GLIS2, GLIS3, GRHL1, GRHL2, GSC, GSC2, GSX1, GSX2, HESX1, HIC2, HMBOX1, HNF4A, HNF4G, HOXA13, HOXA2, HOXA6, HOXB2, HOXB3, HOXB4, HOXB6, HOXB7, HOXB8, HOXC4, HOXC8, HOXD13, HOXD3, HOXD4, HOXD9, INSM1, ISL2, ISX, KLF17, LBX1, LBX2, LEF1, LHX1, LHX2, LHX5, LHX6, LHX9, LMX1A, LMX1B, MAZ, MEIS1, MEIS2, MEIS3, MEOX1, MEOX2, MGA, MIXL1, MNX1, MSC, MSGN1, MSX1, MSX2, MTF1, MXI1, MYOD1, MZF1, NEUROD1, NFATC2, NFIA, NFIB, NFIC, NFIX, NHLH1, NHLH2, NKX2-2, NKX2-5, NKX2-8, NKX6-1, NKX6-2, NKX6-3, NOTO, NR1D1, NR1D2, NR1H4, NR1I2, NR1I3, NR2C2, NR2F2, NR3C1, NR3C2, NR4A1, NR4A2, NR5A1, NR6A1, ONECUT2, OSR2, OTX2, PAX3, PAX4, PAX6, PAX7, PBX1, PBX2, PDX1, PITX1, PITX3, PKNOX2, PLAG1, PLAGL2, POU1F1, POU2F1, POU2F2, POU2F3, POU3F1, POU3F2, POU3F3, POU3F4, POU4F1, POU4F2, POU4F3, POU5F1, POU5F1B, POU6F1, POU6F2, PPARG, PRDM1, PRDM4, PROP1, PRRX1, PRRX2, RAX, RAX2, RBPJ, RELB, REST, RFX1, RFX2, RFX3, RFX4, RFX5, RFX7, RHOXF1, RORA, RORB, RORC, RREB1, SCRT1, SCRT2, SHOX, SIX2, SNAI1, SNAI2, SNAI3, SOX10, SOX13, SOX14, SOX15, SOX2, SOX21, SOX4, SOX8, SOX9, STAT3, TBX15, TBX18, TBX2, TBX3, TBX4, TBX5, TBXT, TCF3, TCF4, TCF7, TCF7L1, TCF7L2, TEAD1, TEAD2, TEAD3, TEAD4, TFAP2A, TFAP2B, TFAP2C, TFAP2E, TGIF1, TGIF2, THAP1, TLX2, TP53, UNCX, VAX1, VAX2, VEZF1, VSX1, VSX2, ZBTB12, ZBTB26, ZBTB6, ZEB1, ZIC1, ZIC3, ZIC4, ZIC5, ZKSCAN1, ZNF136, ZNF143, ZNF16, ZNF274, ZNF317, ZNF341, ZNF354C, ZNF449, ZNF528, ZNF682, ZNF684, ZNF740, ZNF75D, ZSCAN4
Column: 41467_2022_31683_MOESM8_ESM.xlsx-Undiff_tumor_cells-TF
Caption: based on the genome-wide accessibility of the corresponding binding motif. In total, we identified **5**  Supplementary Data 5

Genes (241): ALX3, ARGFX, ASCL1, ATOH7, BARX1, BHLHE22, BHLHE23, BSX, CDX1, CDX2, CDX4, CUX1, CUX2, DLX5, DLX6, DRGX, EBF1, EBF3, EMX1, EMX2, EN1, EN2, EOMES, ESR2, ESRRA, ESRRB, ESX1, EVX1, EVX2, FERD3L, FIGLA, GBX1, GBX2, GCM1, GLI2, GLI3, GLIS2, GLIS3, GSC, GSC2, GSX1, GSX2, HAND2, HESX1, HIC2, HNF4A, HNF4G, HOXA1, HOXA13, HOXA2, HOXA5, HOXA6, HOXA7, HOXB2, HOXB3, HOXB4, HOXB5, HOXB6, HOXB7, HOXB8, HOXC4, HOXC8, HOXD13, HOXD3, HOXD4, HOXD8, HOXD9, INSM1, ISL2, ISX, KLF17, LBX1, LBX2, LEF1, LHX1, LHX2, LHX5, LHX6, LHX9, LMX1A, LMX1B, MAZ, MEIS1, MEIS2, MEIS3, MEOX1, MEOX2, MIXL1, MNX1, MSC, MSGN1, MSX1, MSX2, MXI1, MYB, MYF5, MYF6, MYOD1, MYOG, NEUROD1, NEUROD2, NEUROG1, NEUROG2, NFIA, NFIB, NFIC, NFIX, NHLH1, NHLH2, NKX2-2, NKX2-3, NKX2-5, NKX2-8, NKX6-1, NKX6-2, NKX6-3, NOTO, NR1H4, NR1I3, NR2F2, NR3C1, NR3C2, NR4A1, NR5A1, NR6A1, OLIG1, OLIG2, OLIG3, OSR2, OTX2, PAX3, PAX4, PAX6, PAX7, PBX1, PBX2, PDX1, PHOX2A, PITX1, PITX3, PKNOX2, PLAG1, PLAGL2, POU1F1, POU2F1, POU2F2, POU2F3, POU3F1, POU3F2, POU3F3, POU3F4, POU4F1, POU4F2, POU4F3, POU5F1, POU5F1B, POU6F1, POU6F2, PRDM1, PRDM4, PROP1, PRRX1, PRRX2, RAX, RAX2, RBPJ, RELB, REST, RFX1, RFX2, RFX3, RFX4, RFX5, RFX7, RREB1, SCRT1, SCRT2, SHOX, SIX2, SNAI1, SNAI2, SNAI3, SOX10, SOX12, SOX13, SOX14, SOX15, SOX18, SOX2, SOX21, SOX4, SOX8, SOX9, TBR1, TBX2, TCF3, TCF4, TCF7, TCF7L1, TCF7L2, TEAD1, TEAD2, TEAD3, TEAD4, TFAP2A, TFAP2B, TFAP2C, TFAP2E, TFAP4, TGIF1, TGIF2, TGIF2LX, TGIF2LY, THAP1, TLX2, TP53, TWIST1, UNCX, VAX1, VAX2, VEZF1, VSX1, VSX2, ZBTB26, ZBTB6, ZEB1, ZIC1, ZIC4, ZIC5, ZNF136, ZNF143, ZNF16, ZNF317, ZNF341, ZNF449, ZNF528, ZNF682, ZNF684, ZNF740, ZNF75D, ZSCAN4
Column: 41467_2022_31683_MOESM8_ESM.xlsx-NPCs-TF
Caption: based on the genome-wide accessibility of the corresponding binding motif. In total, we identified **5**  Supplementary Data 5

Genes (192): ALX3, ARGFX, BARHL2, BARX1, BCL6B, BSX, CTCF, DLX5, DLX6, DRGX, EBF1, EBF3, EMX1, EMX2, EN1, EN2, ESR2, ESRRA, ESRRB, ESX1, EVX1, EVX2, GBX1, GBX2, GLIS3, GSC, GSC2, GSX1, GSX2, HESX1, HIC2, HNF4A, HNF4G, HOXA1, HOXA13, HOXA2, HOXA5, HOXA6, HOXB2, HOXB3, HOXB5, HOXB6, HOXB7, HOXC8, HOXD13, HOXD3, HSF1, HSF2, HSF4, INSM1, ISL2, ISX, KLF17, LBX1, LBX2, LEF1, LHX1, LHX2, LHX5, LHX6, LHX9, LMX1A, LMX1B, MAZ, MEOX1, MEOX2, MIXL1, MNX1, MSGN1, MSX1, MSX2, MTF1, MXI1, MZF1, NEUROD1, NFIA, NFIB, NFIC, NFIX, NKX2-2, NKX2-3, NKX2-5, NKX2-8, NKX6-1, NKX6-2, NKX6-3, NOTO, NR1D2, NR1H4, NR1I2, NR1I3, NR2C1, NR2C2, NR2F2, NR3C1, NR3C2, NR4A1, NR4A2, NR5A1, NR6A1, OSR2, OTX2, PAX3, PAX4, PAX6, PAX7, PDX1, PITX1, PITX3, PLAG1, PLAGL2, POU1F1, POU2F1, POU2F3, POU3F1, POU3F2, POU3F3, POU3F4, POU4F2, POU5F1, POU5F1B, POU6F1, POU6F2, PPARD, PPARG, PRDM1, PRDM4, PROP1, PRRX1, PRRX2, RARA, RAX, RAX2, RBPJ, RELB, REST, RFX1, RFX2, RFX3, RFX4, RFX5, RFX7, RORA, RORB, RORC, RXRB, RXRG, SHOX, SOX10, SOX13, SOX2, SOX21, SOX4, STAT1, STAT3, TCF7, TCF7L1, TCF7L2, TFAP2A, TFAP2B, TFAP2C, THAP1, THRB, TLX2, UNCX, VAX1, VAX2, VDR, VEZF1, VSX1, VSX2, ZBTB12, ZBTB26, ZBTB6, ZIC1, ZKSCAN1, ZNF136, ZNF140, ZNF143, ZNF16, ZNF24, ZNF263, ZNF274, ZNF317, ZNF341, ZNF449, ZNF528, ZNF652, ZNF682, ZNF684, ZNF740, ZNF75D
Column: 41467_2022_31683_MOESM8_ESM.xlsx-Astrocytes-TF
Caption: based on the genome-wide accessibility of the corresponding binding motif. In total, we identified **5**  Supplementary Data 5

Genes (235): ALX3, ARGFX, BARX1, BARX2, BCL6, BCL6B, CDX2, CEBPD, CTCF, CTCFL, CUX1, CUX2, DBP, DMRTA2, DMRTC2, DRGX, EBF1, EBF3, EMX1, EMX2, EN1, ESR1, ESR2, ESRRA, ESRRB, EVX1, EVX2, FIGLA, FOXA2, FOXA3, FOXC2, FOXD1, FOXD2, FOXE1, FOXF2, FOXG1, FOXH1, FOXI1, FOXK1, FOXK2, FOXL1, FOXN3, FOXO3, FOXO4, FOXO6, FOXP1, FOXP2, FOXP3, GBX2, GCM1, GCM2, GLI2, GLI3, GLIS1, GLIS2, GLIS3, GRHL1, GRHL2, GSX1, GSX2, HIC2, HLF, HMBOX1, HNF1B, HNF4A, HNF4G, HOXA10, HOXA13, HOXA2, HOXA6, HOXB13, HOXB2, HOXB6, HOXB7, HOXB8, HOXC8, HOXD13, HOXD3, HOXD9, INSM1, ISX, KLF13, KLF17, KLF2, KLF4, KLF5, KLF9, LBX1, LBX2, LEF1, LHX1, LHX2, LHX5, LHX6, LHX9, LMX1A, LMX1B, MAZ, MEOX1, MEOX2, MGA, MIXL1, MNX1, MSGN1, MTF1, MYOD1, NFATC4, NFIA, NFIB, NFIC, NFIL3, NFIX, NHLH2, NKX6-1, NKX6-2, NOTO, NR1D1, NR1I2, NR2F1, NR2F2, NR3C1, NR3C2, NR4A1, NR4A2, NR5A1, NR6A1, ONECUT1, ONECUT2, ONECUT3, PAX4, PDX1, PLAG1, PLAGL2, POU1F1, POU2F1, POU2F2, POU2F3, POU3F1, POU3F2, POU3F4, POU5F1, POU5F1B, POU6F2, PRDM1, PRDM4, PRRX1, PRRX2, RAX2, RBPJ, RELB, REST, RFX1, RFX2, RFX3, RFX4, RFX5, RFX7, RREB1, SCRT1, SCRT2, SHOX, SIX1, SNAI1, SNAI2, SNAI3, SOX10, SOX12, SOX13, SOX14, SOX15, SOX18, SOX2, SOX21, SOX4, SOX8, SOX9, SRY, STAT3, TBX15, TBX20, TBX3, TBX4, TBX5, TBX6, TBXT, TCF3, TCF4, TCF7, TCF7L1, TCF7L2, TEAD1, TEAD2, TEAD3, TEAD4, TEF, TFAP2A, TFAP2B, TFAP2C, TFAP2E, THAP1, TLX2, TP53, TP63, TP73, UNCX, VAX1, VAX2, VEZF1, VSX1, VSX2, ZBTB26, ZBTB32, ZBTB6, ZEB1, ZIC1, ZIC3, ZIC4, ZIC5, ZKSCAN1, ZNF135, ZNF136, ZNF143, ZNF16, ZNF263, ZNF341, ZNF354C, ZNF382, ZNF449, ZNF460, ZNF528, ZNF682, ZNF684, ZNF740, ZNF75D, ZSCAN4
Column: 41467_2022_31683_MOESM8_ESM.xlsx-Ependymal_cells-TF
Caption: based on the genome-wide accessibility of the corresponding binding motif. In total, we identified **5**  Supplementary Data 5

Genes (277): ALX3, ARGFX, ARNT2, ATF2, ATF3, ATF4, ATF6, ATF7, BACH1, BACH2, BARHL1, BARHL2, BARX1, BARX2, BATF, BATF3, BCL6, BCL6B, BSX, CDX1, CDX2, CDX4, CEBPA, CEBPD, CENPB, CLOCK, CREB1, CREB3, CREB3L1, CREB3L4, CREM, DLX5, DLX6, DMRTC2, DPRX, DRGX, DUX4, DUXA, E2F3, E2F6, E2F7, E2F8, EGR1, EGR2, EGR3, EGR4, EMX1, EMX2, EN1, EN2, EOMES, ESR2, ESX1, EVX1, EVX2, FOS, FOSL1, FOSL2, FOXA1, FOXA2, FOXA3, FOXB1, FOXC1, FOXD1, FOXF2, FOXG1, FOXI1, FOXK1, FOXK2, FOXL1, FOXN3, FOXO3, FOXO4, FOXO6, FOXP1, FOXP2, FOXP3, GATA1, GBX2, GFI1, GRHL1, GSC, GSC2, GSX1, GSX2, HES1, HESX1, HEY1, HIF1A, HINFP, HNF1A, HNF1B, HOXA1, HOXA10, HOXA13, HOXA2, HOXA4, HOXA5, HOXA6, HOXA7, HOXA9, HOXB13, HOXB2, HOXB3, HOXB4, HOXB5, HOXB6, HOXB7, HOXB8, HOXB9, HOXC10, HOXC11, HOXC12, HOXC13, HOXC4, HOXC8, HOXC9, HOXD10, HOXD11, HOXD12, HOXD3, HOXD4, HOXD8, HOXD9, HSF1, HSF2, HSF4, ISX, JDP2, JUN, JUNB, JUND, KLF15, LBX1, LBX2, LHX1, LHX2, LHX6, LHX9, MAF, MAFA, MAFF, MAFG, MAFK, MEF2B, MEF2D, MEIS2, MEOX1, MEOX2, MGA, MITF, MIXL1, MSANTD3, MSX1, MSX2, MYBL1, MYBL2, MZF1, NFATC2, NFATC3, NFATC4, NFE2, NFE2L1, NFIA, NFIX, NFKB1, NFKB2, NKX2-2, NKX2-3, NKX2-5, NKX2-8, NKX6-3, NOTO, NR1H4, NR1I3, NRF1, NRL, OTX1, OTX2, PAX1, PAX3, PAX4, PAX6, PAX7, PAX9, PBX1, PBX2, PBX3, PDX1, PHOX2A, PITX1, PITX3, PKNOX1, PKNOX2, POU4F1, POU4F2, POU4F3, POU6F1, POU6F2, PPARG, PRDM1, PROP1, PROX1, PRRX1, PRRX2, RAX, RAX2, RBPJ, REL, RELA, RELB, RHOXF1, RORA, RORB, RORC, SHOX, SIX1, SIX2, SOX12, SOX21, SOX8, SP2, SREBF1, SREBF2, SRF, STAT1, STAT3, TBR1, TBX1, TBX15, TBX19, TBX2, TBX21, TBX3, TBX4, TBX5, TBX6, TBXT, TCFL5, TEAD1, TEAD2, TEAD3, TEAD4, TFAP2E, TFAP4, TFDP1, TFE3, TFEB, TFEC, TGIF2LX, TGIF2LY, TLX2, TWIST1, UNCX, USF1, USF2, VAX1, VAX2, VDR, VENTX, VSX2, XBP1, ZBED1, ZBTB14, ZBTB18, ZBTB26, ZBTB33, ZFP57, ZKSCAN1, ZNF136, ZNF24, ZNF263, ZNF274, ZNF282, ZNF317, ZNF354C, ZSCAN4
Column: 41467_2022_31683_MOESM8_ESM.xlsx-MLCs-TF
Caption: based on the genome-wide accessibility of the corresponding binding motif. In total, we identified **5**  Supplementary Data 5

Genes (274): ARNT2, ATF2, ATF3, ATF4, ATF6, ATF7, ATOH7, BACH1, BACH2, BARHL1, BARX2, BATF, BATF3, BHLHE22, BHLHE23, BHLHE40, BHLHE41, CEBPA, CEBPB, CEBPD, CEBPE, CEBPG, CENPB, CLOCK, CREB1, CREB3, CREB3L1, CREB3L4, CREM, CTCFL, DBP, DMRT3, DMRTA2, DMRTC2, DPRX, DUXA, E2F1, E2F2, E2F3, E2F4, E2F6, EGR1, EGR2, EGR3, EGR4, EHF, ELF1, ELF2, ELF3, ELF4, ELF5, ELK1, ELK3, ELK4, EOMES, ERF, ERG, ESR1, ETS1, ETS2, ETV1, ETV2, ETV3, ETV4, ETV5, ETV6, FEV, FIGLA, FLI1, FOS, FOSL1, FOSL2, FOXB1, FOXC1, FOXC2, FOXD2, GABPA, GATA1, GATA2, GATA3, GATA4, GATA5, GATA6, GCM2, GLIS1, GMEB2, GRHL1, HES1, HES2, HES5, HES6, HES7, HEY1, HEY2, HIF1A, HINFP, HLF, HNF1A, HOXA4, HOXA9, HOXB13, HOXC11, HOXC9, HOXD10, HOXD11, HSF1, HSF2, HSF4, IKZF1, IRF1, IRF2, IRF3, IRF4, IRF5, IRF6, IRF7, IRF8, IRF9, JDP2, JUN, JUNB, JUND, KLF10, KLF11, KLF13, KLF14, KLF15, KLF16, KLF2, KLF3, KLF4, KLF5, KLF6, KLF9, MAF, MAFA, MAFF, MAFG, MAFK, MAX, MEF2A, MEF2B, MEF2C, MEF2D, MGA, MITF, MLX, MLXIPL, MNT, MSANTD3, MYBL1, MYBL2, MYC, MYCN, NEUROD2, NEUROG1, NEUROG2, NFATC3, NFATC4, NFE2, NFE2L1, NFIL3, NFKB1, NFKB2, NFYA, NFYB, NFYC, NKX2-3, NR1D1, NR1D2, NR1I2, NR1I3, NR2C1, NR2C2, NR2F1, NR2F2, NR4A2, NRF1, NRL, OLIG1, OLIG2, OLIG3, OSR1, OTX1, OVOL1, OVOL2, PAX1, PAX5, PAX9, PBX3, PHOX2B, PITX2, PKNOX1, PPARD, PRDM4, PROX1, RARA, REL, RELA, RUNX2, RUNX3, RXRB, RXRG, SIX2, SMAD3, SMAD5, SNAI2, SNAI3, SOHLH2, SP1, SP2, SP3, SP4, SP8, SP9, SPDEF, SPI1, SPIB, SPIC, SREBF1, SREBF2, SRF, TBR1, TBX1, TBX15, TBX18, TBX19, TBX2, TBX20, TBX21, TBX3, TBX4, TBX5, TBX6, TCFL5, TEF, TFAP4, TFDP1, TFE3, TFEB, TFEC, THAP11, THRB, TP63, TP73, TWIST1, USF1, USF2, VDR, XBP1, YY1, YY2, ZBED1, ZBTB14, ZBTB18, ZBTB32, ZBTB33, ZBTB7A, ZBTB7B, ZBTB7C, ZFP42, ZFP57, ZKSCAN5, ZNF135, ZNF140, ZNF143, ZNF148, ZNF263, ZNF282, ZNF382, ZNF384, ZNF410, ZNF460, ZSCAN29
Column: 41467_2022_31683_MOESM8_ESM.xlsx-Microglia-TF
Caption: based on the genome-wide accessibility of the corresponding binding motif. In total, we identified **5**  Supplementary Data 5

Genes (191): ATF6, BARHL1, BARX2, BHLHE41, BSX, CENPB, CREB3L1, CUX1, CUX2, DUX4, E2F1, E2F2, E2F3, E2F4, E2F7, E2F8, EGR1, EGR2, EGR3, EGR4, EHF, ELF1, ELF2, ELF4, ELF5, ELK1, ELK3, ELK4, EN1, EOMES, ERF, ERG, ETS1, ETS2, ETV1, ETV2, ETV3, ETV4, ETV5, ETV6, FEV, FIGLA, FLI1, FOXA2, FOXA3, FOXB1, FOXC1, FOXC2, FOXD1, FOXD2, FOXE1, FOXF2, FOXG1, FOXI1, FOXK1, FOXK2, FOXL1, FOXN3, FOXO3, FOXO4, FOXO6, FOXP1, FOXP2, FOXP3, GABPA, GATA2, GATA6, GCM2, GLIS1, HIF1A, HINFP, HMBOX1, HNF1A, HNF1B, HOXA13, HOXA9, HOXB13, HOXB9, HOXC10, HOXC11, HOXC12, HOXC13, HOXC9, HOXD10, HOXD11, HOXD12, IRF1, IRF2, IRF4, IRF5, IRF6, IRF7, IRF8, IRF9, KLF10, KLF11, KLF13, KLF14, KLF15, KLF16, KLF2, KLF3, KLF4, KLF5, KLF6, KLF9, LBX2, MEIS1, MGA, MLX, MSANTD3, MSX1, MSX2, MYBL2, NFYA, NFYC, NKX2-3, NRF1, OLIG1, OLIG3, ONECUT3, OSR1, OTX1, OVOL1, OVOL2, PAX5, PAX9, PBX1, PHOX2B, POU1F1, POU2F1, POU2F2, POU2F3, POU3F1, POU3F2, POU3F3, POU3F4, POU5F1, POU5F1B, PROX1, RUNX2, RUNX3, SCRT2, SIX1, SNAI1, SNAI2, SNAI3, SP1, SP2, SP3, SP4, SP8, SP9, SPDEF, SRY, TBR1, TBX1, TBX15, TBX18, TBX19, TBX2, TBX20, TBX21, TBX3, TBX4, TBX5, TBX6, TCF3, TCF4, TCFL5, TFCP2, TFDP1, THAP11, TP63, VENTX, XBP1, YY1, YY2, ZBED1, ZBTB14, ZBTB33, ZBTB7A, ZBTB7B, ZBTB7C, ZEB1, ZFP42, ZFP57, ZKSCAN1, ZNF148, ZNF384, ZNF652
Column: 41467_2022_31683_MOESM8_ESM.xlsx-T_cells-TF
Caption: based on the genome-wide accessibility of the corresponding binding motif. In total, we identified **5**  Supplementary Data 5

Genes (332): ALX3, ARGFX, ARNT2, ASCL1, ATF2, ATF3, ATF4, ATF6, ATF7, ATOH7, BARHL1, BARHL2, BARX1, BARX2, BHLHE22, BHLHE23, BHLHE40, BHLHE41, BSX, CDX2, CENPB, CLOCK, CREB1, CREB3, CREB3L1, CREB3L4, CREM, CTCF, CTCFL, CUX1, CUX2, DBP, DLX5, DLX6, DMRT3, DMRTA2, DMRTC2, DPRX, DRGX, DUX4, DUXA, E2F1, E2F2, E2F3, E2F4, E2F6, E2F7, E2F8, EGR1, EGR2, EGR3, EGR4, ELF2, ELF4, ELK1, ELK3, ELK4, EMX1, EMX2, EN1, EN2, ERF, ERG, ESX1, ETS1, ETS2, ETV2, ETV3, ETV5, ETV6, EVX1, EVX2, FERD3L, FEV, FLI1, FOXA1, FOXA2, FOXA3, FOXB1, FOXC1, FOXC2, FOXD1, FOXD2, FOXE1, FOXF2, FOXG1, FOXH1, FOXI1, FOXK1, FOXK2, FOXL1, FOXN3, FOXO3, FOXO4, FOXO6, FOXP1, FOXP2, FOXP3, GATA1, GATA2, GATA3, GATA4, GATA5, GATA6, GBX1, GBX2, GCM1, GCM2, GFI1, GLIS1, GLIS2, GMEB2, GSX1, GSX2, HAND2, HES1, HES2, HES5, HES6, HES7, HESX1, HEY1, HEY2, HIF1A, HINFP, HNF1A, HNF1B, HOXA1, HOXA10, HOXA13, HOXA2, HOXA5, HOXA6, HOXA7, HOXA9, HOXB13, HOXB2, HOXB3, HOXB4, HOXB5, HOXB6, HOXB7, HOXB8, HOXB9, HOXC10, HOXC11, HOXC12, HOXC13, HOXC4, HOXC8, HOXC9, HOXD10, HOXD11, HOXD12, HOXD3, HOXD4, HOXD8, HOXD9, IRF1, IRF2, IRF3, IRF6, IRF7, ISL2, ISX, JUN, KLF11, KLF14, KLF15, KLF16, KLF17, KLF4, KLF5, KLF9, LBX1, LBX2, LHX1, LHX2, LHX5, LHX6, LHX9, LMX1A, LMX1B, MAFF, MAX, MAZ, MEF2D, MEIS1, MEOX1, MEOX2, MITF, MIXL1, MLX, MLXIPL, MNT, MNX1, MSC, MSGN1, MSX1, MSX2, MTF1, MYB, MYBL1, MYBL2, MYC, MYCN, MYF5, MYF6, MYOD1, MYOG, NEUROD1, NEUROD2, NEUROG1, NEUROG2, NFATC3, NFIL3, NFYA, NFYB, NFYC, NHLH1, NHLH2, NKX6-1, NKX6-2, NKX6-3, NOTO, NRF1, NRL, OLIG1, OLIG2, OLIG3, ONECUT1, ONECUT2, ONECUT3, OSR1, OTX1, OVOL1, OVOL2, PAX3, PAX4, PAX5, PAX6, PAX7, PBX1, PBX2, PDX1, PHOX2A, PHOX2B, POU1F1, POU2F1, POU2F2, POU2F3, POU3F1, POU3F2, POU3F3, POU3F4, POU4F1, POU4F2, POU4F3, POU5F1, POU5F1B, POU6F1, POU6F2, PRDM1, PROP1, PROX1, PRRX1, PRRX2, RAX, RAX2, RHOXF1, RREB1, SHOX, SOHLH2, SOX10, SOX12, SOX13, SOX14, SOX18, SOX2, SOX21, SOX4, SOX8, SOX9, SP2, SP3, SP4, SP8, SP9, SPDEF, SRY, TCFL5, TEF, TFAP4, TFCP2, TFDP1, TFE3, TFEB, TFEC, TLX2, TWIST1, UNCX, VAX1, VAX2, VENTX, VEZF1, VSX1, VSX2, XBP1, YY1, YY2, ZBED1, ZBTB14, ZBTB18, ZBTB32, ZBTB33, ZBTB7A, ZBTB7B, ZBTB7C, ZFP42, ZFP57, ZNF143, ZNF148, ZNF24, ZNF263, ZNF317, ZNF341, ZNF382, ZNF384, ZNF652, ZNF740, ZSCAN29, ZSCAN4
Column: 41467_2022_31683_MOESM8_ESM.xlsx-OPCs-TF
Caption: based on the genome-wide accessibility of the corresponding binding motif. In total, we identified **5**  Supplementary Data 5

Genes (299): ALX3, ARGFX, ARNT2, ASCL1, ATF2, ATF3, ATF6, ATF7, ATOH7, BARHL1, BARHL2, BARX1, BARX2, BHLHE22, BHLHE23, BHLHE40, BHLHE41, CDX1, CDX2, CENPB, CLOCK, CREB1, CREB3, CREB3L1, CREB3L4, CREM, CTCF, CTCFL, CUX1, CUX2, DBP, DLX5, DLX6, DMRT3, DMRTA2, DMRTC2, DPRX, DRGX, DUX4, DUXA, E2F1, E2F2, E2F3, E2F4, EGR1, EGR2, EGR3, EGR4, ELF2, ELF4, ELK1, ELK3, ELK4, EMX2, EN1, EN2, ERF, ERG, ETS1, ETS2, ETV2, ETV3, ETV5, EVX1, EVX2, FERD3L, FEV, FLI1, FOXA1, FOXA2, FOXA3, FOXB1, FOXC1, FOXC2, FOXD1, FOXD2, FOXE1, FOXF2, FOXG1, FOXH1, FOXI1, FOXK1, FOXK2, FOXL1, FOXN3, FOXO3, FOXO4, FOXO6, FOXP1, FOXP2, FOXP3, GATA2, GATA3, GATA4, GATA5, GATA6, GBX1, GBX2, GCM1, GCM2, GFI1, GLIS1, GMEB2, GSX1, HAND2, HES1, HES2, HES5, HES6, HES7, HESX1, HEY1, HEY2, HIF1A, HINFP, HNF1A, HNF1B, HOXA1, HOXA13, HOXA5, HOXA6, HOXA7, HOXA9, HOXB13, HOXB2, HOXB3, HOXB4, HOXB5, HOXB6, HOXB9, HOXC10, HOXC11, HOXC12, HOXC13, HOXC4, HOXC8, HOXC9, HOXD10, HOXD11, HOXD12, HOXD4, HOXD8, HOXD9, IRF6, JUN, KLF10, KLF11, KLF13, KLF14, KLF15, KLF16, KLF5, LBX1, LHX1, LHX2, LHX5, LHX6, LHX9, LMX1A, LMX1B, MAFF, MAFG, MAX, MEIS1, MEIS2, MEOX1, MEOX2, MITF, MIXL1, MLX, MLXIPL, MNT, MSC, MSGN1, MTF1, MYB, MYBL1, MYBL2, MYC, MYCN, MYF5, MYF6, MYOD1, MYOG, NEUROD1, NEUROD2, NEUROG1, NEUROG2, NFIL3, NFYA, NFYB, NFYC, NHLH1, NHLH2, NKX2-5, NKX6-1, NKX6-2, NKX6-3, NOTO, NRF1, NRL, OLIG1, OLIG2, OLIG3, ONECUT1, ONECUT2, ONECUT3, OSR1, OSR2, OTX1, OVOL1, OVOL2, PAX3, PAX4, PAX5, PAX6, PAX7, PBX1, PBX2, PHOX2A, PHOX2B, PKNOX2, POU1F1, POU2F1, POU2F2, POU2F3, POU3F1, POU3F2, POU3F3, POU4F1, POU4F2, POU4F3, POU5F1, POU5F1B, POU6F1, POU6F2, PROP1, PROX1, PRRX2, RHOXF1, SOHLH2, SOX10, SOX12, SOX13, SOX14, SOX18, SOX2, SOX4, SP1, SP2, SP3, SP4, SP8, SP9, SPDEF, SRY, TBX19, TCFL5, TEF, TFAP4, TFDP1, TFE3, TFEB, TFEC, TGIF1, TGIF2, TGIF2LX, TGIF2LY, TLX2, TWIST1, UNCX, USF1, USF2, VAX1, VAX2, VSX1, VSX2, XBP1, YY1, YY2, ZBED1, ZBTB14, ZBTB18, ZBTB32, ZBTB33, ZBTB7A, ZFP42, ZFP57, ZNF143, ZNF148, ZNF24, ZNF317, ZNF341, ZNF382, ZNF384, ZNF410, ZNF652, ZSCAN29, ZSCAN4
Column: 41467_2022_31683_MOESM8_ESM.xlsx-Oligodendrocytes-TF
Caption: based on the genome-wide accessibility of the corresponding binding motif. In total, we identified **5**  Supplementary Data 5

Genes (279): ARNT2, ATF2, ATF3, ATF6, ATF7, BACH1, BACH2, BARHL1, BARX2, BATF, BATF3, BCL6, BCL6B, BHLHE40, BHLHE41, CDX2, CEBPB, CENPB, CLOCK, CREB1, CREB3, CREB3L1, CREB3L4, CREM, CTCF, CTCFL, DBP, DMRTC2, E2F1, E2F2, E2F3, E2F4, E2F6, E2F7, E2F8, EGR1, EGR2, EGR3, EGR4, EHF, ELF1, ELF2, ELF3, ELF4, ELF5, ELK1, ELK3, ELK4, ERF, ERG, ESR1, ESRRB, ETS1, ETS2, ETV1, ETV2, ETV3, ETV4, ETV5, ETV6, FEV, FLI1, FOS, FOSL1, FOSL2, FOXA1, FOXA2, FOXA3, FOXB1, FOXC1, FOXC2, FOXD1, FOXD2, FOXE1, FOXF2, FOXG1, FOXH1, FOXI1, FOXK1, FOXK2, FOXL1, FOXN3, FOXO3, FOXO4, FOXO6, FOXP1, FOXP2, FOXP3, GABPA, GATA1, GATA2, GATA3, GATA4, GATA5, GATA6, GCM2, GFI1, GLIS1, GMEB2, GRHL1, GRHL2, HAND2, HES1, HES2, HES6, HEY1, HEY2, HIF1A, HINFP, HMBOX1, HNF1A, HNF1B, HOXA9, HOXB13, HOXB9, HOXC12, HOXC9, HOXD10, HOXD11, HOXD9, HSF1, HSF2, HSF4, IKZF1, IRF1, IRF2, IRF3, IRF4, IRF5, IRF6, IRF7, IRF8, IRF9, ISL2, JDP2, JUN, JUNB, JUND, KLF10, KLF11, KLF13, KLF14, KLF15, KLF16, KLF2, KLF3, KLF4, KLF5, KLF6, KLF9, LEF1, MAFK, MAX, MEF2A, MEF2B, MEF2C, MEF2D, MLX, MLXIPL, MNT, MTF1, MYBL1, MYBL2, MYC, MYCN, NFATC2, NFATC3, NFE2, NFE2L1, NFIL3, NFKB2, NFYA, NFYC, NR1D1, NR1D2, NR1H4, NR2C1, NR2F1, NR2F2, NR4A1, NR4A2, NR5A1, NR6A1, NRF1, OLIG2, ONECUT1, ONECUT2, ONECUT3, OSR1, OTX1, OVOL1, OVOL2, PAX5, PHOX2B, PITX2, PKNOX1, PPARD, PRDM4, PROX1, RARA, RBPJ, REL, RELA, RXRB, RXRG, SIX1, SOHLH2, SOX10, SOX12, SOX13, SOX14, SOX15, SOX18, SOX2, SOX21, SOX4, SOX8, SOX9, SP1, SP2, SP3, SP4, SP8, SP9, SPDEF, SPI1, SPIB, SPIC, SRF, SRY, STAT1, STAT3, TBX18, TBX21, TBX3, TBX4, TCF7, TCF7L1, TCF7L2, TCFL5, TEAD1, TEAD2, TEAD3, TEAD4, TEF, TFAP2E, TFDP1, TFEC, THAP11, THRB, XBP1, YY1, YY2, ZBED1, ZBTB12, ZBTB14, ZBTB18, ZBTB32, ZBTB33, ZBTB7A, ZBTB7B, ZBTB7C, ZFP42, ZFP57, ZIC1, ZIC3, ZIC4, ZIC5, ZKSCAN5, ZNF135, ZNF148, ZNF263, ZNF382, ZNF384, ZNF460, ZNF528, ZNF652, ZNF740, ZSCAN29
Column: 41467_2022_31683_MOESM8_ESM.xlsx-Endothelial_cells-TF
Caption: based on the genome-wide accessibility of the corresponding binding motif. In total, we identified **5**  Supplementary Data 5

Genes (130): ATF2, BACH1, BACH2, BATF, BATF3, CREB1, E2F6, E2F8, EBF3, EGR1, EGR2, EGR3, EGR4, EN1, FOS, FOSL1, FOSL2, FOXA1, FOXA2, FOXA3, FOXB1, FOXC1, FOXC2, FOXD1, FOXD2, FOXE1, FOXF2, FOXG1, FOXH1, FOXI1, FOXK1, FOXK2, FOXL1, FOXN3, FOXO3, FOXO4, FOXO6, FOXP1, FOXP2, FOXP3, GFI1, GLIS2, HAND2, HINFP, HNF4A, HNF4G, HOXC13, HSF1, HSF2, HSF4, ISL2, JDP2, JUNB, JUND, KLF15, KLF4, LEF1, MAF, MAFF, MAFK, MSC, MYBL1, MYF5, MYF6, MYOG, NFATC2, NFATC3, NFATC4, NFE2, NFE2L1, NHLH1, NR1H4, NR1I3, NR2C1, NR2C2, NR2F2, NR4A1, NR4A2, NR5A1, NR6A1, OVOL1, OVOL2, PITX1, PPARD, PRDM1, RBPJ, REL, RELA, RELB, RORA, RORB, RORC, RXRB, RXRG, SOX15, SOX21, SP2, SPDEF, SRF, SRY, STAT1, STAT3, TCF7, TCF7L1, TCF7L2, TEAD1, TEAD2, TEAD3, TEAD4, TFAP2E, TFAP4, TFDP1, THAP11, THRB, TWIST1, XBP1, ZBTB12, ZBTB18, ZBTB26, ZBTB33, ZIC1, ZIC3, ZIC4, ZIC5, ZNF136, ZNF148, ZNF263, ZNF528, ZNF652, ZNF75D
Column: 41467_2022_31683_MOESM8_ESM.xlsx-Mural_cells-TF
Caption: based on the genome-wide accessibility of the corresponding binding motif. In total, we identified **5**  Supplementary Data 5

Genes (65): ANKRD37, ATF3, BNIP3, CACYBP, CCDC59, CCNG2, CDON, CHMP1B, CIART, CREBRF, DDX3Y, DNAJB1, ENO1, ERO1A, FAM162A, GADD45B, GULP1, H1-4, H2AC6, H2BC5, H4C5, HK2, HMGB2, HSP90AA1, HSPA1A, HSPA1B, HSPH1, ID2, IFRD1, JMJD6, KDM3A, KDM5B, KDM7A, KLF10, LDHA, MAFF, MAP1LC3B, MIMS1, MYC, OSER1, P4HA1, PDK1, PDK3, PFKFB4, PGK1, PLOD2, PPP1R15A, PPP1R3C, RGS2, RIOK3, RLF, RNMT, RPL36AL, SRSF3, STC2, TAF7, TCEAL9, TMEM45A, TMSB4X, TRMT10C, TXNL1, UBALD1, UBB, UBC, ZNF654
Column: 41467_2022_31683_MOESM12_ESM.xlsx-Hypoxic-Gene
Caption: identified 4 subpopulations with distinct gene expression profiles (Supplementary Fig. 8 and Supplementary Data **9**)  Supplementary Data 9

Genes (110): ADAMTS12, ADAMTS6, ADAMTSL3, ADCY2, ADGRA3, AGBL4, ANGPT1, ANKFN1, ANKRD6, ANOS1, ANTXR1, AQP4, ARHGEF6, ARMC2, ARNT2, ARRDC4, ASXL3, AVIL, B3GALT5, BBS9, BCAN, BCKDHB, C6orf118, C8orf34, CCDC178, CFAP54, CNTN1, COLEC12, CP, CPAMD8, CRISPLD1, CSMD1, CSRNP3, CTNNA2, CTNND2, DCLK2, DNAH7, DNAH9, DPP10, DPYSL3, DTNA, ENTREP1, EPB41L3, EPCIP, F3, FMN2, FREM1, GDPD2, GFAP, GINS3, GPM6A, GSTT2B, GYG2, HECW2, IDH2, IGDCC4, ITM2C, IVD, KLHDC8A, LAMA1, LRRC3B, LRRIQ1, LRRTM3, MAOB, MAP3K19, MAPK10, MDFIC, MEGF11, MEGF9, MEIS1, MYO16, MYO5C, MYRIP, NEK5, NFIA, NLGN4X, NOS1AP, NTM, NTRK3, PAX3, PCDH9, PLEKHA5, PLEKHG4B, PLXDC2, PROM1, PSRC1, RFTN1, RFX4, SBSPON, SCN1A, SCUBE2, SERPINF2, SEZ6L, SHROOM3, SLC44A5, SLC9C2, SMAD1, SMOC1, SORT1, ST6GALNAC5, STK33, TGFBR3, THSD4, TMEM108, TMEM163, TMTC2, TNFRSF11B, TPST1, TRIM65, TTN
Column: 41467_2022_31683_MOESM12_ESM.xlsx-Transitory-Gene
Caption: identified 4 subpopulations with distinct gene expression profiles (Supplementary Fig. 8 and Supplementary Data **9**)  Supplementary Data 9

Paper: PMC9270322 (part 1 of 3)
